Paper: PMC12341627
Source: Rummagene, which extracts columns of genes from supplementary tables. Genes are given as human symbols even where the study used another organism, and not in the table's order.

Column: main.nxml--REAGENT_or_RESOURCE
Genes (63): MFN1 NANOG SLC7A11 CELF2 FAS GATA4 OTX1 SESN3 TH SLC6A3 VPS13A QPCTL BRCA1 CXCR4 ZNF215 HIF1A ZZZ3 CANX REST GAPDH SHH LMX1B HNRNPU USP1 MFN2 NR4A2 CALB1 DDC SOX2 SOX9 FIS1 GSK3B GJA1 EN1 RPS15A CDK3 CCNB1 RPS8 GPX1 NEUROG2 POU5F1 RPL7L1 OTX2 RB1CC1 KCNJ6 CORIN ADAR POLQ CDK6 CNPY1 VIM ZNF480 FOXA2 PEG3 ATF6 TUBB3 BAX SOD2 EN2 CCNE2 LMX1A OPA1 HAND1
